Source: Rummagene, which extracts columns of genes from supplementary tables. Genes are given as human symbols even where the study used another organism, and not in the table's order.

Genes (17): ARHGEF1, BTLA, LEPR, HDAC4, SLC2A3, MST1, EVL, TNFSF12, BMAL1, ARID4A, PPM1D, CPD, PIK3CA, TNFSF18, BRIP1, RAD51, TSG101
Column: pone.0028318.s002.xls-Sheet1-Unnamed_2
Caption: (r≥0.4 and p<0.05) with some previously identified breast cancer or lung cancer related genes (**Tables S1**)  Significantly correlated genes of the long ncRNAs that differentially expressed in breast cancer. (XLS)  Click here for additional data file

Genes (23): TXN, CCNB2, MAP3K8, PTK2B, RNF103, GCAT, EGFR, GGH, RSL1D1, FEV, TXNRD1, ANLN, CCNB1, AMY1A, POLE, PPP2R1B, AMFR, SUV39H2, F11R, SACK1A, PRKN, SPARCL1, BNIP3L
Column: pone.0028318.s003.xls-Sheet1-Unnamed_2
Caption: with some previously identified breast cancer or lung cancer related genes (Tables S1 and **S2**)  Significantly correlated genes of the long ncRNAs that differentially expressed in lung cancer. (XLS)  Click here for additional data file

Paper: PMC3227660
